Paper: PMC6014456
Gene lists read by software from the paper's tables and supplementary files (Rummagene). Names were converted to human gene symbols, whatever the organism studied; row order is not kept.

Column: MGG3-6-422.nxml--Phenotype
Caption: Atypical genomic rearrangements have also been identified for the CMT**1**  Structural variations reported for IPN lociCMT1AHNPPCMTX1CMT1BCMTX3DHMN1CMT4DCMT2A
Genes (4): MPZ NDRG1 PMP22 GJB1
